Gene lists read by software from the paper's tables and supplementary files (Rummagene). Names were converted to human gene symbols, whatever the organism studied; row order is not kept.

Genes (6): GABBR1 GABBR2 GABRA4 GABRB1 GABRP SLC32A1
Column: 41598_2021_Article_98241.nxml--Human_ortholog
Caption: The alterations in the processing of GAD**1**  GABA receptors and transportersGABRPGABRB1GABRA4GABBR1GABBR2SLC32A1

Paper: PMC8455590
